Paper: PMC8835320
Source: Rummagene, which extracts columns of genes from supplementary tables. Genes are given as human symbols even where the study used another organism, and not in the table's order.

Column: ijerph-19-01550.nxml--Variable_Symbol_1
Caption: indicator factor. The results of the validity test for the data are shown in **Table 3**  Questionnaire data validity test resultPC4PC5PC6PC7PC8PC9PC10HA1HA2HA3HA4HA5HA6
Genes (7): KRT31, PCSK7, PCSK5, KRT34, KRT36, PCSK9, KRT35
